Paper: PMC7116759
Source: Rummagene, which extracts columns of genes from supplementary tables. Genes are given as human symbols even where the study used another organism, and not in the table's order.

Column: v1.xml-Extended_Data_Table_2-nPCG
Genes (16): HAND1, ZNF358, TM2D1, GOSR2, TBX3, PSORS1C1, ARHGEF2, TIMP3, SIPA1L1, TNNT2, DEFB136, MECOM, PLN, PDZRN3, MTSS1, TTN
